Paper: PMC13684327
Gene lists read by software from the paper's tables and supplementary files (Rummagene). Names were converted to human gene symbols, whatever the organism studied; row order is not kept.

Column: v1.xml-TABLE_1-Target
Genes (7): GAPDH, SLC10A1, AKT1, BAX, BCL2, IL6, ABCB11

Column: Table3.xls-Betweenness-ESR1
Genes (119): HMGB1, SLCO1B1, GSR, TNF, APP, XDH, KDR, PIK3R1, BAX, TTR, BIRC5, STAT3, MAPK1, CYP1A2, COL18A1, ERBB2, CASP8, MAGI1, UGT1A1, IL4, CDKN1A, NFE2L2, PTGS1, CTNNB1, CAT, CASP1, HSPA5, HMOX1, SOD2, EGFR, CD40, SLC5A1, MPO, AXL, MMP3, CCL3, CYP1A1, CCL2, IL10, NFKB1, TERT, ACHE, XBP1, SELE, TP53, CDK2, HSP90B1, INSR, GCLM, CHUK, IL33, TNFSF10, SRC, CCL5, CLDN1, PARP1, EIF2S1, TGFB1, HIF1A, PLK1, CXCL10, MMP2, GCLC, ESR2, AKR1C4, IRF3, BACE1, IL2, CYP1B1, GRB2, MAPK9, NQO1, OCLN, JUN, FAS, IFNG, MAPK3, XIAP, BCL2L1, MAPK8, CASP9, CCND1, VCAM1, ICAM1, AR, PTGS2, PIK3CG, PPARG, CYP19A1, IL1B, CDC37, TJP1, PCNA, EGF, ALK, CFTR, AKT1, MMP9, RELA, IFNB1, SOD1, CYP3A4, IRS1, MDM2, IL6, CASP3, HRAS, CASP7, MCL1, CDK1, UGT1A3, BCL2, IL13, NFKBIA, CDH1, AHR, CD40LG, AKR1C2, MET
